Paper: PMC10975515
Source: Rummagene, which extracts columns of genes from supplementary tables. Genes are given as human symbols even where the study used another organism, and not in the table's order.

Column: toxins-16-00154.nxml-Table_2-Genes
Genes (8): GPX4, AHRR, KEAP1, GPX3, RPL13, CYP1A2, AHR, GAPDH
